Paper: PMC6525321 (part 6 of 8)
Gene lists read by software from the paper's tables and supplementary files (Rummagene). Names were converted to human gene symbols, whatever the organism studied; row order is not kept.

Column: mmc9.xlsx-LUAD-Gene_symbol
Caption: Bonferroni-corrected p < 0.05, |log2(fold change)| > 1, and log2(count per million) > 3) (**Table S8**)  Table S8. Differentially Expressed Genes across Eight TCGA Cancer Types, Related to Figure 7
Genes (1430): A2M, ABCA12, ABCA3, ABCA4, ABCA8, ABCB6, ABCB9, ABCC3, ABCG1, ABHD11, ABHD6, ABI3BP, ABLIM3, ABTB2, ACACB, ACAD8, ACE, ACE2, ACHE, ACKR1, ACOT11, ACP5, ACP6, ACSS3, ACTG2, ACVRL1, ADAM12, ADAM19, ADAM28, ADAM8, ADAMDEC1, ADAMTS1, ADAMTS12, ADAMTSL3, ADAMTSL4, ADARB1, ADGRB1, ADGRF1, ADGRG1, ADGRL2, ADGRL4, ADH1B, ADM2, ADPRH, ADRA2A, ADRB2, AFF3, AGER, AGR2, AGT, AHNAK, AHNAK2, AIM2, AK1, AKAP12, AKR1B10, AKR1C1, AKR1C2, AKR1C3, AKR7A3, ALB, ALDH18A1, ALDH1A1, ALDH1B1, ALDH2, ALDH3A1, ALDH3B1, ALDH3B2, ALOX5, ALOX5AP, ALPL, AMBP, AMN, ANGPT1, ANKRD36, ANOS1, ANP32E, ANXA3, AOC3, AP1S2, APBA2, APBB1, APLNR, APLP1, APOBEC3B, APOBR, APOC1, APOL3, APOLD1, AQP1, AQP4, AQP5, AQP9, ARAP3, ARHGAP11A, ARHGAP24, ARHGAP29, ARHGAP33, ARHGAP44, ARHGEF15, ARHGEF16, ARHGEF26, ARHGEF4, ARHGEF6, ARID5A, ARRB1, ARRB2, ARSL, ASF1B, ASNS, ASPH, ASPHD1, ASPM, ATAD2, ATAD5, ATAT1, ATF3, ATIC, ATP10B, ATP1B1, AURKA, AURKB, AVL9, AZGP1, B3GALNT1, B3GNT3, B4GALT4, BACE2, BARX1, BARX2, BASP1, BCL2A1, BCL9, BDH1, BEAN1, BHMT2, BICDL1, BIK, BIRC5, BLM, BMAL2, BMP2, BMP7, BMP8A, BMPR2, BNIP3, BORA, BPHL, BRCA1, BRCA2, BRIP1, BRIX1, BTG2, BTK, BUB1, BUB1B, BZW2, C14orf132, C1QA, C1QB, C1QTNF3, C1orf115, C1orf56, C2, C5AR1, C7, CA12, CAB39L, CABYR, CACNA2D2, CACNB3, CAD, CADM1, CALCA, CALCOCO1, CALCRL, CALU, CAPN5, CAPN6, CARD14, CASKIN2, CAT, CAV1, CAV2, CAVIN1, CAVIN2, CBLC, CBR1, CBR3, CBX2, CBX3, CBX7, CBX8, CCDC69, CCDC85B, CCL18, CCL19, CCL2, CCL20, CCL21, CCN1, CCN2, CCN4, CCN5, CCNA2, CCNB1, CCNB2, CCNE1, CCNE2, CCNF, CCNO, CCRL2, CCT3, CCT5, CCT6A, CD177, CD207, CD24, CD27, CD2AP, CD34, CD36, CD37, CD52, CD69, CD79A, CD81, CD83, CD93, CDA, CDC20, CDC42EP2, CDC45, CDC6, CDC7, CDCA3, CDCA4, CDCA8, CDCP1, CDH1, CDH13, CDH2, CDH3, CDH5, CDK1, CDKN1A, CDKN1C, CDKN2A, CDKN2B, CDKN3, CDT1, CEACAM1, CEACAM5, CEACAM6, CEBPA, CELSR3, CENPE, CENPF, CENPM, CEP15, CEP295, CEP55, CEP72, CEP85, CERS6, CFAP43, CFB, CFD, CHAF1B, CHD7, CHEK1, CHEK2, CHGB, CHI3L1, CHI3L2, CHL1, CHML, CHRD, CHRDL1, CHST15, CILP, CKAP2, CKS1B, CLCN2, CLDN1, CLDN10, CLDN3, CLDN5, CLDN9, CLIC3, CLIC5, CLSPN, CNN1, CNTNAP2, COL10A1, COL11A1, COL17A1, COL1A1, COL1A2, COL3A1, COL4A3, COL5A1, COL5A2, COL6A3, COL7A1, COL9A2, COLEC12, COMP, CP, CPA3, CPD, CPLANE1, CPLX2, CPNE7, CPS1, CRABP2, CRIM1, CRIP1, CRLF1, CRTAC1, CRY2, CRYAB, CSF3R, CSRP1, CST1, CSTF2, CTH, CTIF, CTNNAL1, CTSE, CTSH, CTSW, CX3CL1, CXCL12, CXCL13, CXCL14, CXCL2, CXCL3, CXCL9, CYB5A, CYB5R3, CYBB, CYBRD1, CYP24A1, CYP27A1, CYP27B1, CYP4F11, CYRIA, DAPK2, DARS2, DBF4, DBF4B, DBNDD1, DCAF13, DCBLD2, DCLK1, DCN, DDX11, DENND2A, DENND3, DENND5B, DEPDC1, DEPP1, DEPTOR, DES, DGKA, DHCR24, DHRS2, DHTKD1, DIO2, DIPK1A, DIPK2B, DIXDC1, DKK1, DLC1, DLG5, DLGAP5, DLK1, DNA2, DNAI4, DNAJB4, DNAJC10, DNAJC12, DNM1, DNMT3A, DOCK4, DOK2, DONSON, DOP1B, DPP4, DPT, DPY19L1, DPYSL2, DRAM1, DSCC1, DSG2, DSP, DTL, DTX2, DUOX1, DUS4L, DUSP1, DUSP4, DUSP8, DYRK2, E2F1, E2F3, E2F5, E2F8, ECE2, ECM1, ECT2, EDN1, EDNRB, EEF1A2, EFEMP1, EFNA3, EFNA4, EFNA5, EGF, EGFL7, EGLN3, EGR1, EGR2, EGR3, EHD2, ELAPOR1, ELOVL6, EMCN, EML1, EMP1, EMP2, EMP3, ENC1, ENG, ENO3, ENPP2, ENTPD7, ENTREP1, EPAS1, EPB41L2, EPCAM, EPHB2, EPHB3, EPHX3, EPN3, EPRS1, ERBB2, ERG, ERO1A, ERO1B, ESPL1, ESR1, ESRP1, ETNK2, ETV4, ETV5, EVI2B, EXO1, EYA2, EZH2, F2RL1, F5, F8, FA2H, FABP4, FAM107A, FAM3C, FANCA, FANCG, FANCI, FAP, FAT1, FBLN1, FBLN5, FBP1, FBXO41, FCER1G, FCGBP, FCN1, FCN3, FEN1, FERMT1, FERMT2, FEZ1, FGA, FGB, FGD6, FGFR2, FGFR4, FGG, FGR, FHL1, FHL2, FIRRM, FKBP10, FKBP11, FKBP14, FLAD1, FLI1, FLRT3, FLT4, FLVCR2, FMO2, FNDC4, FOLR1, FOS, FOSB, FOXA1, FOXF1, FOXF2, FOXM1, FPR1, FRAS1, FRK, FRMD4A, FRY, FSTL3, FSTL4, FTL, FUT2, FUT3, FUT8, FXYD6, FZD3, FZD4, GAB1, GADD45B, GALNT14, GALNT6, GALNT7, GAPDH, GAS6, GATA2, GATA6, GCHFR, GCLC, GCLM, GCNT3, GDF15, GFPT1, GFUS, GGCT, GIMAP4, GIMAP6, GINS1, GINS2, GINS4, GJA1, GJA4, GJA5, GJB3, GLB1L2, GMDS, GMFG, GMNN, GNG11, GNG4, GOLM1, GPC3, GPD1, GPM6A, GPM6B, GPR35, GPR4, GPRC5A, GPRIN2, GPSM2, GPX2, GPX3, GRB14, GRB7, GREB1, GREM1, GRK5, GRN, GRTP1, GSDMB, GTSE1, GUCY1A2, GYG2, GYPC, H1-0, H1-2, H2AC6, H2BC12, H2BC21, H2BC5, HBB, HBEGF, HCK, HEATR1, HEG1, HELLS, HEY1, HGD, HILPDA, HJURP, HK3, HLA-DRA, HLA-E, HLF, HLTF, HLX, HMGA1, HMGA2, HMGB3, HMMR, HMOX1, HOOK1, HOXB2, HOXB3, HOXB7, HOXD1, HPCAL1, HS3ST1, HSD17B6, HSF4, HSPA6, HSPB6, HSPB8, HSPD1, HSPE1, HYAL1, HYAL2, HYOU1, ICA1, ICAM2, ICAM4, ID1, ID3, ID4, IER2, IGF2, IGF2BP3, IGFBP2, IGFBP3, IGLL1, IKBKE, IKZF2, IL11RA, IL20RA, IL2RA, IL33, IL33R, IL6, IL7R, INAVA, INCENP, INHBB, INKA2, INPP4B, INPP5K, INTS8, IPCEF1, IPO4, IRAK1, IRF4, ITGA2, ITGA8, ITGAL, ITGAV, ITGB3, ITGB4, ITGB8, ITIH5, ITM2A, ITM2C, ITPKA, ITPKC, JAK3, JAM2, JAM3, JCAD, JPT1, JUN, JUNB, JUND, KANK2, KANK3, KAT2A, KAZN, KCNAB2, KCNE4, KCNH2, KCNJ15, KCNJ8, KCNK1, KCNK3, KCNK5, KCNN4, KCNQ3, KCTD12, KDELR3, KDM5B, KHDC4, KIAA0040, KIF11, KIF14, KIF15, KIF18B, KIF1A, KIF1C, KIF20A, KIF20B, KIF23, KIF26B, KIF2C, KIF3C, KIF4A, KIFC1, KLF13, KLF15, KLF2, KLF4, KLF6, KLF9, KNL1, KNTC1, KPNA2, KRT13, KRT14, KRT15, KRT16, KRT5, KRT6A, KRT81, L2HGDH, LAD1, LAG3, LAIR1, LAMB3, LAMC3, LAMP3, LAPTM4B, LAPTM5, LCN2, LDB2, LDHA, LDLR, LEF1, LEPR, LFNG, LGALS4, LGALSL, LGI2, LGR4, LHFPL6, LIFR, LIMCH1, LIMS2, LIPA, LIPG, LMCD1, LMNB1, LMO2, LMO7, LMOD1, LMTK1, LOXL2, LPGAT1, LPL, LRP8, LRRC15, LRRC23, LRRC32, LSAMP, LST1, LTBP4, LTF, LY6D, LY86, LYPD3, LYVE1, MAD2L1, MAFF, MANF, MAOB, MAP1B, MAPK8IP2, MAPK8IP3, MARCHF6, MARCKSL1, MARCO, MATN3, MB, MBOAT2, MC1R, MCM10, MCM2, MCM4, MCM6, MCOLN1, MDFI, MDK, MELK, MELTF, MEST, MET, METTL1, MFAP2, MFAP4, MFNG, MGAT3, MICALL2, MID1IP1, MIS18A, MKI67, MLLT11, MME, MMP1, MMP10, MMP11, MMP12, MMP13, MMP14, MMP17, MMP19, MMP28, MMP7, MMP9, MMRN1, MMRN2, MNDA, MNMIP1, MOCOS, MOCS1, MPHOSPH9, MRC1, MRM1, MS4A1, MS4A4A, MSMB, MSMO1, MSR1, MST1, MST1R, MT1X, MT2A, MTARC2, MTFR1, MTHFD2, MTMR11, MTMR7, MUC4, MUC5B, MX2, MXRA5, MYBL1, MYBL2, MYCT1, MYH10, MYH11, MYL9, MYO19, MYO1C, MYO7A, MZB1, N4BP2L1, NARF, NCAPD2, NCAPD3, NCAPG, NCAPG2, NCAPH, NCF2, NCKAP1L, NDC80, NDNF, NDRG2, NDRG4, NDST1, NEB, NEBL, NECTIN1, NEDD9, NEFH, NEK2, NES, NET1, NETO2, NFATC4, NFE2L3, NFIX, NFKBIA, NHERF2, NKG7, NLRP2, NME1, NMNAT2, NOTCH4, NPAS2, NPM3, NPR1, NPR3, NPTX1, NPTX2, NQO1, NR4A1, NR4A3, NRGN, NRIP3, NRN1, NSD2, NT5DC3, NT5E, NTM, NTRK2, NTS, NUP155, NUP210, NUPR1, NUSAP1, OASL, OGN, OLFM4, OLFML1, OLR1, OPLAH, OSMR, OTULINL, P2RY6, P3H2, P3H4, PABPC1, PABPC3, PAFAH1B3, PAICS, PAK1, PALM, PALMD, PAPPA, PAPSS2, PAQR4, PAQR5, PBK, PBLD, PC, PCDH12, PCDH17, PCDH7, PCDHGC3, PCLAF, PCNX2, PCOLCE2, PCP4, PCSK1, PCSK1N, PCSK6, PDE2A, PDE3A, PDE5A, PDGFB, PDGFRL, PDIA4, PDK1, PDK4, PDLIM1, PDLIM2, PDZD2, PEAK1, PECAM1, PER1, PFKP, PFN2, PGF, PGGHG, PGM5, PHACTR1, PHACTR2, PHKA1, PHLDA2, PI15, PIAS3, PID1, PIK3R5, PILRA, PILRB, PIM2, PIP5K1B, PITX1, PKIG, PKMYT1, PKP1, PKP2, PKP3, PLA1A, PLA2G2D, PLA2G4A, PLAGL1, PLAT, PLAU, PLBD1, PLCE1, PLEK2, PLEKHA6, PLEKHG6, PLEKHO2, PLK1, PLK4, PLLP, PLOD2, PLPP2, PLPP3, PLSCR4, PLXNA3, PLXNB3, PMAIP1, PMP22, PNMA8A, PNPLA6, PODNL1, PODXL2, POF1B, POLB, POLE, POLG2, POSTN, POU2AF1, PPARG, PPAT, PPM1F, PPM1H, PPP1R14B, PPP1R15A, PRC1, PRDX4, PRELP, PRF1, PRG4, PRKAA2, PRKCE, PRKDC, PRKG1, PRLR, PROM1, PROS1, PRR11, PRSS1, PRSS22, PRX, PSAT1, PSCA, PSD3, PSPH, PSRC1, PTGDS, PTGER4, PTGES, PTMS, PTPN21, PTPRB, PTPRH, PTPRM, PTPRO, PTTG1, PUS7, PUS7L, PXDC1, PXDN, PXMP4, PYCR1, QKI, QPCT, QPRT, RAB11FIP1, RAB15, RAB27B, RAC3, RACGAP1, RAD51AP1, RAD54L, RAI2, RALGPS2, RAMP1, RAMP2, RAMP3, RAPGEFL1, RARRES2, RASAL1, RASGRF1, RASGRP2, RASIP1, RASL12, RBL1, RBM12B, RBM28, RBMS2, RBMS3, RBP4, RCAN1, RCC1, RCN3, RECK, RECQL4, REG1A, RET, RETREG1, RFC4, RFWD3, RFX2, RGS16, RIPOR1, RND1, RNF122, RNF39, RNF43, ROBO4, RPL39L, RRAD, RRAS, RRM2, RTN1, RUNX2, S100A2, S100A4, S100B, S1PR1, S1PR4, SASH1, SCAMP5, SCD5, SCG2, SCG5, SCIN, SCN7A, SCNN1G, SDC2, SDS, SEC14L2, SEC61A2, SECISBP2L, SELENBP1, SELENOP, SELP, SELPLG, SEMA3A, SEMA3B, SEMA3G, SEMA5A, SEMA6A, SEMA6D, SEPTIN4, SERINC2, SERPINB3, SERPINB5, SERPINE2, SERPING1, SESN1, SEZ6L2, SFRP4, SFT2D2, SFTPB, SFXN1, SGCE, SGK1, SGPL1, SH2D3C, SH3BP5, SHCBP1, SHMT2, SIDT1, SIDT2, SIGLEC1, SINHCAF, SIRPA, SIRPB1, SIX1, SKP2, SLAMF7, SLC11A1, SLC12A7, SLC12A8, SLC15A2, SLC15A3, SLC16A1, SLC16A3, SLC17A9, SLC19A1, SLC1A1, SLC1A4, SLC1A7, SLC25A10, SLC25A13, SLC25A15, SLC26A6, SLC27A3, SLC2A1, SLC2A5, SLC31A2, SLC35F2, SLC39A14, SLC39A8, SLC4A3, SLC4A7, SLC50A1, SLC5A3, SLC5A6, SLC67A2, SLC6A3, SLC6A8, SLC7A11, SLC7A5, SLC7A7, SLCO2A1, SLCO2B1, SLCO4C1, SLIT2, SLIT3, SLPI, SMAD6, SMAD7, SMAD9, SMOX, SMPDL3B, SOCS1, SOCS2, SOCS3, SOD3, SORBS1, SORBS3, SORD, SORL1, SOX12, SOX18, SOX4, SOX9, SPAG4, SPAG5, SPARCL1, SPATS2, SPDEF, SPI1, SPINK1, SPINK5, SPN, SPOCK1, SPOCK2, SPP1, SPRYD7, SPTB, SPTBN1, SPTBN2, SRD5A1, SRD5A3, SRGN, SRPK1, SRPX, SRPX2, SST, ST14, ST6GALNAC2, ST6GALNAC5, STAC, STARD13, STARD8, STEAP1, STIL, STK39, STOM, STRA6, STUM, STX11, STX1A, SULF1, SULT1A1, SULT1A2, SULT1C2, SULT2B1, SUSD4, SUV39H2, SV2A, SVEP1, SYNJ2, SYNM, SYNPO, SYT1, SYT12, SYT13, SYT2, SYTL2, TACC1, TACC3, TARBP1, TBC1D2, TBX2, TBX3, TBX5, TCF21, TCN1, TDRKH, TEF, TEK, TESC, TF, TFAP2A, TFAP2C, TFAP4, TFB2M, TFF1, TFF3, TFPI2, TGFA, TGFBR2, TGFBR3, THBD, THBS2, THBS4, THNSL1, THY1, TIE1, TIMELESS, TIMM8A, TIMP1, TIMP3, TK1, TLR4, TLR8, TM6SF1, TMC5, TMEM100, TMEM106B, TMEM132A, TMEM177, TMEM204, TMEM47, TMEM59L, TMEM62, TMPRSS4, TMT1A, TNC, TNFRSF21, TNFRSF25, TNFRSF9, TNFSF13, TNNC1, TNNT1, TNS1, TNS2, TNS4, TNXB, TOM1L2, TONSL, TOP2A, TOP6BL, TOPBP1, TP63, TPBG, TPD52, TPPP, TPPP3, TPSAB1, TPSB2, TPX2, TRAF5, TREM2, TRIM2, TRIO, TRIP13, TROAP, TRPM2, TRPM8, TRPS1, TRPV2, TSKU, TSPAN12, TSPAN4, TSPAN5, TSPAN6, TSPAN7, TSPAN8, TSPO, TTF2, TTK, TUBA1A, TUBB2A, TUBB2B, TUBB3, TUBB6, TXNRD1, TYMS, TYROBP, UBE2C, UBE2S, UBTD1, UCHL1, UGDH, UGT8, UPK3B, URB1, UTP20, UTP25, VAMP2, VCAN, VIM, VIPR1, VNN1, VSIG4, VTCN1, VWF, WASF1, WASF3, WDHD1, WDR12, WDR62, WDR76, WFDC2, WFS1, WIF1, XDH, XPOT, ZBTB16, ZEB2, ZFP36, ZFYVE9, ZMYND10, ZNF107, ZNF117, ZNF124, ZNF146, ZNF217, ZNF219, ZNF281, ZNF322, ZNF587, ZNF623, ZNF692, ZNF750, ZWILCH, ZWINT

Column: mmc9.xlsx-PRAD-Gene_symbol
Caption: Bonferroni-corrected p < 0.05, |log2(fold change)| > 1, and log2(count per million) > 3) (**Table S8**)  Table S8. Differentially Expressed Genes across Eight TCGA Cancer Types, Related to Figure 7
Genes (561): A4GALT, ABCC3, ABCC4, ABCG2, ABHD2, ABHD6, ACE, ACOX2, ACSF2, ACSM1, ACTA1, ACTA2, ACTC1, ACTG2, ACTN2, ADAMTS5, ADGRF5, ADGRV1, ADM2, ADRA2A, AGTR1, AHNAK2, AK1, AK5, AKR1B1, ALB, ALDH1A2, ALDH1A3, ALDH2, AMACR, AMOT, ANGPT1, ANGPTL4, ANK2, ANO1, ANXA2, ANXA6, ANXA9, AOC3, AOX1, APBA2, APOBEC3C, APOBEC3F, APOBEC3G, APOBR, APOC1, APOE, AQP3, ARHGEF26, ARHGEF38, ARHGEF40, ARL4D, ARMCX1, ASPN, ASS1, ATP11A, ATP1A2, ATP1B1, ATP2A3, ATP2B4, AVPI1, B3GAT1, BANK1, BICD1, BIRC5, BMERB1, BMP6, C14orf132, C1QTNF1, C1QTNF3, C2orf72, CA11, CA12, CA3, CACNA1D, CADPS, CALD1, CAMKK2, CAPG, CAPN6, CAV1, CAV2, CAVIN1, CAVIN2, CAVIN3, CBS, CCDC69, CCND2, CD177, CD200, CD38, CD40, CD52, CDK18, CDO1, CELSR3, CENPF, CENPN, CERK, CFD, CGREF1, CHEK1, CHIT1, CHRD, CHRDL1, CHST11, CHST2, CKM, CLIP3, CLSTN2, CLU, CNN1, COL10A1, COL17A1, COL4A6, COL9A2, COLEC12, COMP, COPZ2, COX7A1, CPS1, CRABP2, CRYAB, CSDC2, CSPG4, CSRP1, CSRP2, CST1, CST2, CSTA, CTF1, CTNND2, CXCL10, CXCL11, CXCL14, CXCL9, CYBA, CYP27A1, DAAM2, DBNDD1, DDIT4, DENND2B, DES, DMD, DMPK, DNAJB1, DNAJB4, DNAJB5, DNAJC15, DOK4, DPT, DPYSL3, DSC3, DTNA, DUOX1, DUSP2, DUSP4, E2F5, EDNRA, EDNRB, EEF1A2, EFEMP1, EFEMP2, EFHD1, EFNB1, EFS, EGF, EGLN3, EHD2, ELOVL2, EMP3, ENO2, ENO3, ENTPD5, EPCAM, EPHA2, ERG, ESRP2, ETNK2, ETV1, ETV4, EYA1, F10, F5, FABP3, FABP5, FADS2, FAM107A, FASN, FAT2, FBXO17, FBXO2, FCGBP, FERMT2, FEZ1, FGF7, FGFR2, FHL1, FHOD3, FLNA, FLNC, FLRT3, FN1, FOLH1, FOXF1, FOXM1, FST, FXYD1, FXYD6, FZD8, GABRB3, GALNT7, GAS1, GAS6, GATA3, GATM, GCNT1, GDF15, GJA1, GJC1, GNAL, GNAO1, GNAZ, GNG11, GOLM1, GPM6B, GPR161, GPRC5B, GPX3, GSTA1, GSTM1, GSTM2, GSTM3, GSTM4, GSTM5, GSTP1, H2AC25, HAAO, HBB, HEPH, HLA-DMB, HLF, HOXC6, HPGD, HPN, HR, HSF4, HSPA6, HSPB1, HSPB6, HSPB7, HSPB8, ID1, ID3, ID4, IER3, IFI6, IGFBP6, IRF5, ISG15, ISYNA1, ITGA5, ITGAX, ITGB4, ITGBL1, ITIH5, JPH2, KANK2, KCNAB1, KCNG1, KCNH2, KCNJ8, KCNK3, KCNMA1, KCNMB1, KCNQ1, KIF11, KIT, KITLG, KLF5, KRT13, KRT14, KRT15, KRT19, KRT5, KRT7, LAMB3, LAPTM4A, LARGE1, LGALS1, LGALS3, LIMS2, LMO3, LMOD1, LPAR1, LPL, LRIG1, LSAMP, LTF, LUZP2, MACIR, MAP1A, MAPK8IP2, MARCKSL1, MASP1, MATK, MBOAT2, MCAM, MCC, MCCC2, ME1, MECOM, MEIS1, MEIS2, MICAL2, MIPEP, MKI67, MMP10, MMP11, MMP9, MON1B, MPP2, MSMB, MUC4, MXRA7, MYBL2, MYH11, MYL9, MYLK, MYO6, MYOF, MYOM1, MYOM2, MYRIP, MZB1, NAV2, NCALD, NCAM1, NCS1, NDRG2, NDRG4, NEFH, NELL2, NETO2, NFE2L3, NPR3, NR4A3, NRCAM, NRXN3, NT5E, NUP210, NUSAP1, NYNRIN, OAS2, OGN, OLFM4, ONECUT2, P2RX1, P3H3, PALLD, PAQR6, PCDH17, PCDH7, PCP4, PCSK6, PDE3B, PDGFD, PDK4, PDLIM1, PDLIM5, PDLIM7, PDZRN4, PEX10, PGM5, PGR, PHLDA1, PITX1, PLA2G2A, PLA2G4A, PLA2G7, PLBD1, PLCL1, PLEKHA2, PLLP, PLN, PLP2, PLS3, PNMA8A, PODXL2, POPDC2, PPP1R12B, PPP1R3C, PRC1, PRDM8, PRKCB, PRLR, PROM1, PRPS2, PRRG4, PRSS16, PTGDS, PTGES, PTGIS, PTGS1, PTGS2, PTP4A3, PTPRT, PYCR1, PYGL, PYGM, QSOX1, RAB11FIP2, RAB17, RAP1GAP, RAPGEFL1, RARRES2, RASL12, RBM38, RBMS3, RBP1, RBPMS, REC8, REEP1, REPS2, RET, RGS11, RHOB, RHOBTB2, RNASE1, RND3, ROR2, RRAS, RRM2, S100A2, S100A4, S100A6, S100A9, SCARA3, SCIN, SCNN1A, SDC1, SEMA3B, SERINC5, SERPINA1, SERPINA5, SERPINB1, SERPINB5, SERPINF1, SERPINF2, SFRP4, SGCA, SH3BGR, SHISAL1, SIM2, SLC14A1, SLC16A5, SLC18A2, SLC19A1, SLC24A3, SLC26A6, SLC2A4, SLC2A5, SLC31A2, SLC34A2, SLC43A1, SLC4A4, SLC7A11, SLC7A5, SLC8A1, SLCO2A1, SLCO3A1, SLIT3, SLPI, SMPDL3B, SMS, SMTN, SNAI2, SNCG, SNPH, SORBS1, SPAG5, SPEG, SPINK1, SPOCK3, SPON1, SPTBN2, SSTR1, ST6GALNAC2, ST6GALNAC4, STAC, STARD8, STEAP4, STIL, STK26, SVIL, SYNM, TAGLN, TARP, TBX1, TBX2, TCAP, TCEAL2, TCF7L1, TCN2, TDO2, TENT5A, TES, TFF1, TFF3, TG, TGFB1I1, TGFB3, TGFBR3, THBS2, THBS4, TINAGL1, TMC5, TMEM132A, TMEM158, TMT1A, TNNC1, TNNI1, TNNT1, TNS1, TNS4, TOP2A, TP63, TPM1, TPM2, TPX2, TRAM2, TRIB1, TRIM29, TRIM36, TRIP6, TRPM2, TRPM4, TRPM8, TSPAN2, TUBA4A, TUBB2A, TUBB3, TUBB6, TUT7, TWIST1, UNC5B, VAMP5, VAV3, VCL, VGLL3, VILL, VWA5A, WFDC1, WFDC2, WWC3, YPEL1, ZBTB7C, ZNF185, ZNF219, ZNF516, ZNF750

Column: mmc9.xlsx-THCA-Gene_symbol
Caption: Bonferroni-corrected p < 0.05, |log2(fold change)| > 1, and log2(count per million) > 3) (**Table S8**)  Table S8. Differentially Expressed Genes across Eight TCGA Cancer Types, Related to Figure 7
Genes (758): ABCC3, ABI3BP, ABR, ABTB2, ACACB, ACAP1, ACTN1, ADAM22, ADAMTS2, ADAMTS9, ADCY8, ADGRA3, ADGRG2, ADGRV1, ADM, ADM2, ADORA1, ADTRP, AGR2, AGRN, AGT, AHNAK2, AHR, ALDH1A1, ALDH1A3, ALDH3B1, ALOX15B, ALOX5, ALPL, AMIGO2, AMOT, ANGPTL4, ANK2, ANXA1, AOX1, APLNR, APOC1, APOD, APOE, AQP1, AQP5, AR, ARC, ARHGAP19, ARHGAP24, ARHGAP6, ARHGEF38, ARL4D, ARMCX3, ATF3, ATP10A, ATP11A, ATP2C2, AUTS2, B3GAT1, B3GNT3, B4GALT6, BAIAP3, BASP1, BBLN, BCAT1, BCL2, BCL2L1, BDKRB2, BEAN1, BEX1, BHLHE40, BHLHE41, BID, BMAL1, BMERB1, BMP1, BMP2, BMP8A, C1S, C1orf115, C1orf116, C3, C3orf52, C7, CA11, CA12, CA2, CA4, CACNB1, CADM3, CALCA, CAMK1D, CAMK2N1, CAPN3, CAVIN2, CBLN1, CCL18, CCL19, CCL2, CCL21, CCN1, CCN2, CCND1, CCND2, CCNP, CD151, CD177, CD37, CD3E, CD44, CD48, CD55, CD79A, CD79B, CDADC1, CDC42EP1, CDC42EP2, CDC42EP3, CDH11, CDH13, CDH2, CDH3, CDH4, CDH6, CDKN1A, CDKN2B, CDON, CDT1, CEACAM6, CFB, CFD, CFI, CHGB, CHI3L1, CHIT1, CHPT1, CHRDL1, CHST2, CITED1, CITED2, CLDN1, CLDN10, CLDN16, CLDN9, CLIP3, CLMN, CLU, COL10A1, COL11A1, COL13A1, COL15A1, COL1A1, COL1A2, COL3A1, COL4A1, COL5A1, COL5A2, COL5A3, COL6A3, COL7A1, COL8A1, COL8A2, COMP, CORO2A, CPAP, CPM, CPQ, CR2, CRABP2, CRELD2, CRLF1, CRYAB, CSGALNACT1, CSPG4, CTSB, CTSC, CTSH, CX3CL1, CXCL12, CXCL13, CXCL14, CXCL8, CXCR4, CYP1B1, CYP24A1, CYTIP, DACT1, DAPK2, DCBLD2, DCN, DDB2, DEPTOR, DES, DHRS3, DIO2, DIRAS3, DLG2, DLG4, DMD, DNAJB1, DNAJB4, DNALI1, DOCK9, DPP4, DPT, DPY19L1, DPYSL3, DRAM1, DRC9, DSC2, DSC3, DTX4, DUSP1, DUSP14, DUSP4, DUSP5, DUSP6, DYSF, E2F1, ECE1, ECM1, EDA2R, EDIL3, EFEMP1, EGR1, EGR2, EGR3, EHF, ELAPOR1, ELF3, ELMO1, EMILIN2, EMP2, ENC1, ENDOD1, ENTPD1, EPHA3, EPHA4, EPHB1, EPHB3, EPPK1, EPS8, ERBB3, ERBB4, ESM1, ESR1, ETHE1, ETNK2, ETV1, ETV4, ETV5, EVPL, F2R, F5, FABP4, FAHD2A, FAP, FBLN1, FBLN5, FBXO2, FBXO41, FCGBP, FCGR2A, FCMR, FGD2, FGF1, FGF2, FGFR2, FGFR3, FGL2, FHL1, FHL2, FHOD1, FKBP5, FLRT3, FMOD, FN1, FNDC4, FOLR1, FOS, FOSB, FRAS1, FSTL3, FXYD5, FYN, FZD8, G0S2, GAB2, GABRB3, GABRD, GADD45G, GALE, GALNT7, GAP43, GATM, GBP1, GDF15, GGCT, GJA4, GJA5, GJB3, GJC1, GLS2, GLT8D2, GNA14, GNLY, GPM6A, GPR132, GPR183, GPR4, GPRC5B, GRB7, GRM4, GSTM3, GUCY1B1, HACD1, HBB, HDAC4, HDAC9, HEY2, HGD, HIP1, HK2, HLA-DQB2, HLA-G, HLF, HMGA2, HPN, HRH1, HSD11B2, HSPB6, HSPB8, ICAM1, ID3, ID4, IDO1, IER2, IFT70A, IGF2BP2, IGFBP2, IGFBP3, IGFBP5, IGFBP6, IGSF1, IGSF3, IKZF1, IKZF2, IL16, IL1RAP, IL1RN, IL33, IMPA2, INF2, INHBB, INSR, IPCEF1, IQGAP2, IRAG2, IRF5, IRF8, IRS1, ISYNA1, ITGA2, ITGA3, ITGA7, ITGB4, ITGB6, ITPR1, JAG2, JCAD, JUN, JUND, KCNJ2, KCNK15, KCNK2, KCNK5, KCNN4, KCNQ3, KCNS3, KDELR3, KIT, KL, KLF6, KLHDC8A, KLK10, KLK11, KRT19, KRT5, KRT6A, LAD1, LAMA2, LAMB3, LAMC2, LAMP3, LAMP5, LCK, LCN2, LGALS1, LGALS3, LIFR, LIMK1, LMO3, LMOD1, LONRF3, LOX, LOXL2, LPAR1, LPL, LRIG1, LRP1B, LRP2, LRP4, LRRC2, LRRC8E, LTBP1, LTF, LY6E, LZTS1, MAFB, MALL, MAMLD1, MAP2, MAP3K6, MAP3K8, MAPK4, MARCO, MBOAT2, MCAM, MCTP2, MDFI, MDK, ME3, MECOM, MED13, MEGF9, MELTF, MET, MFAP2, MFAP4, MFGE8, MGAT3, MGAT4B, MICAL2, MLF1, MLLT11, MLXIPL, MMP11, MMP14, MMP16, MMP7, MMRN1, MOB3B, MPPED2, MPZL2, MRC2, MREG, MS4A1, MSN, MST1R, MT1E, MT1F, MT1G, MT1H, MT1X, MTARC2, MTMR11, MTUS1, MUC1, MVP, MXRA5, MXRA8, MYEF2, MYH10, MYH11, NAB2, NCAM1, NCS1, NECTIN1, NELL2, NFATC1, NFE2L3, NGFR, NIBAN1, NID1, NMB, NOD1, NOTCH3, NPC2, NPDC1, NPTXR, NR4A1, NR4A3, NRCAM, NRIP1, NRP2, NT5E, NTM, NTRK3, OGDHL, P4HA2, PALM, PAPPA, PAPSS2, PAQR4, PARP4, PASK, PBX3, PC, PCDH1, PCDH12, PCDH17, PCLO, PCNX2, PCSK1N, PDE5A, PDE9A, PDGFA, PDGFRA, PDLIM3, PDLIM4, PDLIM7, PDZK1IP1, PDZRN4, PEG3, PELI1, PERP, PGF, PGM5, PHLDA2, PHLDA3, PHYHIP, PIEZO2, PKNOX2, PLA2G7, PLA2R1, PLAG1, PLAU, PLAUR, PLCH1, PLD3, PLEKHA4, PLEKHA6, PLK2, PLP2, PLPP2, PLSCR4, PLXDC1, PLXNA3, PLXNC1, PLXND1, PMEPA1, PNP, POLI, PON2, POSTN, POU2AF1, POU2F3, PPARGC1A, PPL, PPP1R15A, PPP1R16B, PRDM1, PRDM16, PRKCQ, PRKG1, PRKX, PROS1, PRR15L, PRSS1, PRSS22, PRSS23, PSD3, PTP4A3, PTPRCAP, PTPRE, PTPRU, PXDN, QPCT, QSOX1, RAB15, RAB27A, RAB27B, RAD23B, RAMP1, RAP1GAP, RAPGEF5, RASAL2, RASGRF1, RCAN1, RENBP, RGS16, RGS2, RGS4, RHOBTB3, RIMS2, RIN1, RNASET2, RNF144A, RNF24, ROR2, RPS6KA6, RRAD, RUNX2, RUNX3, RYR1, RYR2, S100A1, S100A10, S100A11, S100A2, S100A4, S100A6, S100A9, S100B, SAMD4A, SCD, SCG5, SCN1B, SCNN1B, SDC1, SDC3, SDC4, SDF2L1, SEC14L2, SEL1L3, SELENBP1, SELL, SEMA3D, SEMA3F, SEMA4C, SEMA6B, SERINC2, SERPINA1, SEZ6L2, SFN, SFTPB, SGCD, SH2D4A, SHANK2, SHC3, SLC12A2, SLC16A2, SLC17A5, SLC1A5, SLC25A15, SLC34A2, SLC35F2, SLC47A1, SLC4A4, SLC5A5, SLC6A20, SLC7A2, SLCO4C1, SLPI, SMAD9, SNAI1, SNCG, SOD3, SORBS2, SORD, SOX4, SPAG5, SPARC, SPHK1, SPINT1, SPOCK1, SPOCK2, SPON1, SPP1, SPRY1, SPRY4, SPTBN2, SREBF1, SRF, SRPX, ST3GAL5, ST6GALNAC5, ST8SIA4, STARD13, STEAP4, STRA6, STX11, SULT2B1, SUSD4, SV2A, SVEP1, SYNE1, SYT1, SYT12, SYTL2, TACSTD2, TBC1D2, TBC1D4, TCEAL2, TCF7L1, TCIM, TEAD4, TESC, TFCP2L1, TFF3, TFPI, TG, TGFA, TGFB1, TGFB2, TGFBI, TGFBR1, TGM2, THBS2, THBS4, TIAM1, TIMP1, TLE1, TLE4, TLR2, TM4SF1, TMC6, TMEM100, TMEM132A, TMOD1, TMPRSS4, TNC, TNFRSF10B, TNFRSF10C, TNFRSF11B, TNFRSF12A, TNFRSF21, TNFSF15, TNIK, TNS3, TNXB, TOB1, TOP6BL, TPD52L1, TPPP, TREM1, TREM2, TRIB3, TRIM29, TRIM58, TRMT9B, TSC22D1, TTC39A, TUB, TUBB3, TUSC3, TYRO3, UNC5B, UPP1, VCAN, VGF, VWA1, WASF3, WFS1, WNT5A, WSCD2, WWOX, ZBTB16, ZFP36L1, ZFP36L2, ZFPM2, ZMAT3
